Source: Rummagene, which extracts columns of genes from supplementary tables. Genes are given as human symbols even where the study used another organism, and not in the table's order.

Genes (1062): AADAT, AAMP, AARS1, ABCA1, ABCB6, ABCF2, ABCF3, ABHD17A, ABHD5, ABRACL, ACBD3, ACER3, ACO2, ACOT6, ACOT8, ACOT9, ACOX1, ACP1, ACTA1, ACTR1A, ACTR2, ADI1, ADIPOR2, ADISSP, ADPGK, AFG3L2, AFTPH, AHI1, AK2, AKT1S1, ALG12, ALG5, ALKBH5, ALYREF, AMFR, ANAPC13, ANGPT1, ANKRD10, AP1S1, AP2A1, AP2M1, AP2S1, AP3D1, APH1A, APOOL, ARB2A, ARF1, ARFGAP1, ARFGAP2, ARFGAP3, ARFIP2, ARGLU1, ARHGDIA, ARID3A, ARID3B, ARL2, ARL5B, ARLN, ARMC1, ARMC7, ARMH4, ARPC3, ASIP, ATG10, ATG101, ATG4B, ATOX1, ATP5F1D, ATP5IF1, ATP5MC1, ATP5MC2, ATP5MC3, ATP5ME, ATP5MJ, ATP5PD, ATP5PF, ATP6V0B, ATP6V0C, ATP6V0D1, ATP6V1B2, ATP6V1F, ATPAF2, ATPSCKMT, AUP1, AURKAIP1, AVEN, B3GALNT1, B3GLCT, B4GALT3, BABAM1, BAG4, BANF1, BAX, BBOF1, BCAP31, BCAT2, BCL2L13, BCL7C, BFAR, BFSP1, BHLHE23, BID, BIRC5, BLMH, BLOC1S2, BOLA3, BRF1, BRI3BP, BRK1, BSG, C11orf65, C11orf96, C19orf25, C19orf53, C1orf52, C22orf39, C2CD4D, C8orf82, C9orf40, CACNG3, CADPS2, CALR, CALU, CAMK4, CANT1, CARS1, CASP6, CBFB, CCDC124, CCDC134, CCDC137, CCDC141, CCDC167, CCDC43, CCM2, CCND2, CCNY, CCT3, CCT5, CD5L, CDC20, CDC34, CDC37, CDC42SE1, CDC50A, CDCA3, CDCA5, CDH12, CDK9, CDKAL1, CDKN3, CDPF1, CDS2, CDV3, CENPK, CENPU, CENPW, CERS2, CETN2, CFAP46, CFL1, CHAF1B, CHCHD1, CHCHD4, CHID1, CHMP1A, CHMP4B, CHMP6, CHN1, CHTF8, CHTOP, CIAO1, CIAPIN1, CKS2, CLCN7, CLDN7, CLEC16A, CLNK, CLPTM1, CLPTM1L, CLTA, CLUH, CMC2, CMPK1, CMTM6, CMTM8, CNIH1, CNOT9, COA4, COA5, COMMD10, COMMD9, COPE, COPG1, COPS9, COPZ1, COQ4, CORO1C, COX10, COX19, COX20, COX7A2, CPTP, CRB3, CRKL, CS, CTDNEP1, CTDSP1, CTNS, CTSB, CUL4A, CYB5R1, CYB5R3, CYCS, DAD1, DAPK3, DAZAP1, DBNDD1, DBNL, DCTN2, DCUN1D5, DDA1, DDB1, DDB2, DDX23, DENND1C, DENND4C, DENR, DEPDC1B, DERL1, DERL2, DESI1, DGCR8, DGKD, DHDDS, DHRS11, DHX30, DIABLO, DIAPH1, DKC1, DLG2, DLG3, DLST, DNAJA3, DNAJB9, DNAJC11, DOHH, DOK3, DPM2, DPP3, DR1, DRG2, DSTN, DTYMK, DYNLL2, DYNLRB1, ECHS1, ECI2, EDEM1, EDEM2, EEF1E1, EEF2, EFCAB10, EFTUD2, EIF1, EIF3B, EIF3D, EIF3G, EIF4A1, EIF4EBP1, EIF4G1, EIF4H, EIF5, EIPR1, ELAC2, ELK3, ELOF1, ELOVL5, ELP3, EMC1, EMC10, EMC3, EMC6, EMC8, EMD, EMG1, EML4, ENOPH1, ENOX2, ENSA, EPB41L5, EPN1, EPSTI1, ERC1, ERO1A, ERP29, ERP44, ESYT1, EXOC4, EXOSC2, EXOSC4, F11R, F2RL1, FADS1, FADS2, FAM120AOS, FAM162A, FAM174C, FAM220A, FAM234B, FANCC, FBRSL1, FBXL17, FKBP11, FKBP3, FKBP8, FLNA, FSTL5, FTH1, FURIN, FXR2, G3BP1, G6PD, GABARAPL1, GABRB1, GADD45G, GAK, GALE, GALNT17, GALNT2, GANAB, GATA2, GATD3, GBGT1, GCH1, GET1, GET4, GFER, GGCT, GIPC1, GLO1, GLRX3, GLTP, GLYATL2, GMPPA, GMPPB, GNAL, GNB2, GNL1, GNPNAT1, GORASP2, GPAM, GPAT4, GPHN, GPI, GPS1, GRB2, GREB1L, GRSF1, GRWD1, GSTCD, GTF2E2, GTF2H1, H2AX, HACD2, HAPSTR1, HDDC2, HDGF, HDLBP, HEATR4, HIC2, HIF1AN, HM13, HMGA1, HMGN4, HMOX2, HNRNPA0, HNRNPA1, HNRNPA3, HNRNPAB, HNRNPH2, HNRNPL, HSBP1, HSD17B11, HTATIP2, IDE, IDH3B, IFRD2, IGF2BP1, IKBKG, IL17F, ILF2, IMMT, IMP4, ING5, INPP4B, INTS11, IPO9, IRAK1, IST1, ITPKB, JMJD6, JPT1, KBTBD6, KCTD10, KCTD5, KDELR1, KGD4, KHDRBS1, KHSRP, KIF22, KLF13, KLHDC3, KNDC1, KPNA6, KPNB1, KRAS, KRT15, KRTCAP2, KXD1, LAMP1, LAMTOR1, LDAH, LIN7A, LIN7C, LIPA, LMAN2, LMNB2, LRPAP1, LRRC59, LRRFIP2, LSM1, LSM2, LSM3, LSM5, LSM7, LTO1, LUZP2, LYN, LYPLA2, LYRM4, LYSET, MAD2L1, MAF1, MAFA, MAGOHB, MANBAL, MAP2K1, MAP3K15, MAPK1, MAPKAPK2, MAPRE1, MARCKS, MAZ, MCAT, MCF2L2, MCFD2, MCM3, MCM5, MCM7, MCRIP1, MDH1, MDH2, MED24, MED27, MESD, METTL23, METTL9, MFAP2, MGAT2, MGST1, MICOS10, MID1IP1, MINDY1, MINPP1, MLEC, MLF2, MOG, MOGS, MORF4L1, MORF4L2, MORN1, MPDU1, MPP1, MPRIP, MRFAP1, MRPL10, MRPL11, MRPL12, MRPL14, MRPL16, MRPL17, MRPL20, MRPL21, MRPL23, MRPL24, MRPL27, MRPL28, MRPL34, MRPL35, MRPL37, MRPL38, MRPL40, MRPL43, MRPL45, MRPL48, MRPL49, MRPL51, MRPL52, MRPL54, MRPL58, MRPL9, MRPS14, MRPS18A, MRPS2, MRPS21, MRPS25, MRPS27, MRPS33, MRPS34, MRPS6, MRPS7, MRPS9, MRTO4, MSMP, MSRA, MSRB1, MSRB3, MT-CO2, MT-ND1, MT-ND3, MT-ND4L, MTERF4, MTFP1, MTFR1, MTREX, MTX1, MUL1, MVD, MYBBP1A, MYBL2, MYCN, MYDGF, MYL6, MYPOP, MZT1, NAA20, NAA30, NAA38, NAA50, NADK, NAP1L4, NAPA, NCLN, NDEL1, NDUFA10, NDUFA3, NDUFA8, NDUFAF2, NDUFAF6, NDUFB2, NDUFB3, NDUFB7, NDUFS5, NDUFV1, NECAP1, NEDD8, NEK2, NEK7, NEK9, NELFB, NHP2, NIBAN2, NOB1, NONO, NOP10, NOP16, NOP53, NPLOC4, NPM3, NPRL2, NR2F6, NR6A1, NSFL1C, NSUN2, NT5DC4, NTMT1, NTNG1, NUCB1, NUCB2, NUDC, NUDCD3, NUDT1, NUDT3, NUP62, NUS1, NXN, OAZ1, OGDH, OGFOD1, OIP5, ORC1, ORMDL2, OSBP, OSGIN2, OST4, OSTC, P4HB, PACSIN2, PALLD, PAQR3, PARD6B, PARVB, PARVG, PATJ, PBXIP1, PCNA, PCNP, PCSK7, PCYT1A, PDAP1, PDGFB, PDIA3, PDIA4, PDIA5, PEA15, PES1, PEX14, PFDN1, PFDN6, PGAM4, PGK1, PGLS, PGRMC1, PGRMC2, PHB2, PHF5A, PHPT1, PI4K2A, PIAS3, PIERCE1, PIH1D2, PIM3, PIN1, PISD, PKD2L1, PLA2G7, PLEKHJ1, PLIN2, PLIN3, PLPP2, PMCH, PMM2, PNKD, POC1A, POLDIP2, POLR2C, POLR2D, POLR2E, POLR2H, POLR2I, POLR2K, POLR2L, POLR3H, POLR3K, PPA1, PPARD, PPARG, PPIB, PPIF, PPIH, PPP1R8, PPP2R1B, PPP2R5D, PPP4C, PPP4R1, PPP5C, PPP6R1, PRADC1, PRDX4, PRDX6, PREB, PRELID2, PRKACA, PRKCSH, PRMT1, PRMT5, PRMT7, PRPF19, PRPF31, PRPF6, PRPSAP1, PRRC1, PSCA, PSMB1, PSMC1, PSMC3IP, PSMD13, PSMD2, PSMD3, PSMD4, PSMD8, PSMG2, PSMG3, PTDSS1, PTGES3, PTGES3L, PTGIS, PTOV1, PTP4A1, PTPA, PTTG1IP, PUDP, PUF60, PWP2, PXYLP1, RAB1B, RAB21, RAB35, RAB7A, RAB8A, RABL6, RAC1, RAD23A, RAD23B, RAD51, RAE1, RAN, RANGAP1, RAPSN, RARS2, RBFA, RBM14, RBM19, RBM3, RBM38, RBM4, RCAN1, RCBTB1, RCC1L, RCE1, RCOR3, RDH13, REEP4, REEP5, RER1, REXO2, RFK, RIDA, RIPOR2, RMDN3, RNF10, RNF114, RNF126, RNF130, RNF141, RNF145, RNF167, RNF4, RNF5, RNF7, RNPS1, ROMO1, RP9, RPL12, RPL13, RPL29, RPL7A, RPL8, RPN1, RPRML, RPS16, RPS19BP1, RPS20, RPS27, RPS28, RPS4X, RPSA, RRP12, RRP7A, RSL24D1, RSRC1, RTF2, RTL10, RTN4, RUVBL1, RWDD1, S100A14, S100A16, S100A2, SAE1, SAMM50, SAP30BP, SARAF, SBF2, SCAI, SCAMP3, SCAMP4, SCAND1, SCNN1B, SCOC, SDC4, SDHA, SDHB, SDHC, SEC11A, SEC11C, SEC13, SEC22A, SEC23B, SEC24C, SEC24D, SEC61A1, SEC61B, SEC61G, SEL1L, SELENOW, SERF2, SERHL2, SERP1, SERPINB9, SETD7, SF1, SF3A1, SF3A2, SF3B5, SFPQ, SGPL1, SGTA, SHC4, SHMT2, SIGMAR1, SLBP, SLC10A5, SLC23A2, SLC24A2, SLC25A1, SLC25A11, SLC25A26, SLC25A3, SLC25A5, SLC25A6, SLC27A4, SLC27A6, SLC2A3, SLC33A1, SLC35A2, SLC35A3, SLC35B1, SLC35B4, SLC35F6, SLC39A1, SLC39A3, SLC39A7, SLC39A9, SLC3A2, SLC43A2, SLC67A2, SLC7A6OS, SLIRP, SLIT1, SMAP1, SMARCB1, SMCO4, SMDT1, SMIM12, SMIM15, SMIM20, SMIM30, SMOC1, SMYD5, SNAP29, SND1, SNF8, SNRNP70, SNRPA, SNRPB, SNRPC, SNRPD2, SNRPD3, SNRPE, SNRPF, SNTB1, SNX14, SNX8, SPAG17, SPCS2, SPCS3, SPINT2, SPNS1, SPOUT1, SQSTM1, SRARP, SRP14, SRP68, SRP9, SRPRA, SRPRB, SRR, SRRD, SRRT, SRSF1, SRSF9, SSR2, SSR3, SSRP1, STARD4, STARD7, STK16, STK40, STOML2, STRAP, STT3A, STX5, SULT1E1, SUMO3, SUPT4H1, SURF1, SYCE1L, TACSTD2, TAF9B, TAX1BP3, TBC1D20, TBC1D9B, TBL2, TDG, TEAD3, TEX11, TFAM, TFAP2C, TGIF2-RAB5IF, THEM4, THOC3, THOC7, THOP1, TIMM10, TIMM17B, TIMM22, TIMM44, TIMM50, TIMM8B, TIMM9, TK1, TKT, TM9SF3, TM9SF4, TMBIM1, TMCC3, TMED2, TMEM101, TMEM120A, TMEM120B, TMEM167A, TMEM179B, TMEM181, TMEM208, TMEM214, TMEM222, TMEM240, TMEM258, TMEM259, TMEM33, TMEM38B, TMEM41B, TMEM9, TMX3, TOMM40, TOMM5, TOMM6, TOMM7, TOR1AIP1, TOR1AIP2, TP53I11, TPI1, TPK1, TPRG1L, TRA2B, TRAM1, TRAPPC2L, TRIAP1, TRIB3, TRPC4AP, TSPAN14, TSPAN15, TTC4, TTC9C, TTI2, TTLL12, TUBA1C, TUBB2A, TUBB4B, TVP23B, TXN2, TXNDC5, TXNL4A, TYW5, U2AF1, U2AF2, UBAC1, UBE2A, UBE2C, UBE2G2, UBE2I, UBE2J2, UBE2L3, UBE2M, UBE2N, UBE2R2, UBE2S, UBL4A, UBOX5, UBQLN1, UCK1, UCK2, UPF1, UQCC1, UQCC4, UQCR10, UQCRB, UQCRC1, UQCRQ, URM1, USP22, USP5, VAMP7, VAPA, VAPB, VAT1, VCP, VDAC1, VEGFA, VEGFB, VKORC1L1, VPS37B, VPS51, VTI1A, WBP2, WDR1, WDR4, WDR46, WDR5, WDR83OS, WNT7A, WRNIP1, YARS1, YIF1A, YIF1B, YIPF5, YWHAG, YWHAH, YWHAQ, ZDHHC7, ZMAT2, ZMPSTE24, ZMYND19, ZNF248, ZNF706, ZNF75A, ZNF75D, ZNF777, ZNHIT3, ZPR1
Column: 12864_2019_6044_MOESM4_ESM.xlsx-Foglio1-Unnamed_1
Caption: (from Day 10 to Day 12 in pigs, and from Day 12 to Day 1**4**)  Table S4. Comparison of DEGs in the elongating embryos between pigs and sheeps. (XLSX 133 kb)

Genes (853): AASDH, AASS, ABCA12, ABCA2, ABCB10, ABCB9, ABCC5, ABCD1, ABHD12, ABHD12B, ABHD6, ABTB3, ACSL1, ACSL3, ACSS2, ACTR3B, ADAM11, ADAM8, ADAMTS17, ADAMTSL2, ADARB1, ADCY10, ADGRB2, ADGRG2, ADGRG6, ADGRL3, ADM, ADORA2A, AFAP1L1, AFDN, AGFG1, AGTPBP1, AKR1E2, ALDH1B1, ALDH1L2, ALDH3B1, ALDH4A1, ALS2CL, AMDHD2, AMN, ANK3, ANKRD29, ANKRD33B, ANKRD35, ANKRD50, ANO1, ANO9, ANOS1, ANXA5, APBA1, APOBEC2, APOBR, APRT, AQP3, AQP9, ARG2, ARHGAP27, ARHGEF15, ARHGEF37, ARL14EPL, ARL5A, ARL8B, ARPP21, AS3MT, ASB4, ASCL2, ASPG, ASPNAT, ASS1, ASTN1, ATG9B, ATP10D, ATP11A, ATP11B, ATP1B3, ATP2B1, ATP2C2, ATP6V0A1, ATP6V1A, ATP6V1C2, ATP8A1, ATP8B3, ATXN1, B3GNT2, B3GNT8, B4GALT5, BAG2, BARD1, BASP1, BCL2L1, BCL6B, BDH1, BIRC3, BLNK, BPGM, BPI, BRWD3, BTBD2, BTK, BTN1A1, BTN2A2, C2CD2, C4BPA, CACHD1, CACNA1C, CACNA1H, CACNA1S, CACNA2D1, CACNA2D3, CALCB, CALHM4, CALHM5, CAMK1G, CAMK2D, CAMK2G, CAMKK1, CAMKK2, CAPN5, CASKIN2, CASR, CBL, CCBE1, CCDC68, CCDC69, CCKBR, CCN5, CCNB1IP1, CCSER1, CD37, CD82, CD86, CDC42EP1, CDKL1, CELF2, CEMIP, CEP192, CEP250, CEP85L, CEPT1, CFAP184, CFL2, CHIC1, CHRNA3, CHRNA7, CHRNB4, CITED4, CKAP2L, CLCA1, CLCA2, CLDN8, CLEC2D, CLIC1, CLN3, CMKLR2, CMTM4, CNR2, COL11A1, COL27A1, COLGALT2, COTL1, CPE, CPLX1, CPT1B, CPT1C, CRABP2, CRHR1, CRISPLD2, CRK, CRMP1, CROCC2, CRYBG2, CRYL1, CSTB, CT55, CTDSPL, CTH, CTNNAL1, CTSZ, CXCL12, CYB5A, CYB5B, CYP11A1, CYP17A1, CYP19A1, CYP27B1, CYYR1, DAB2, DACT1, DAGLA, DAZL, DBN1, DBP, DCLK3, DCTD, DCUN1D3, DDX43, DENND3, DENND4A, DEPDC7, DLGAP3, DMD, DNAH3, DNAJB1, DNAJC12, DNAJC27, DOCK11, DOK6, DPP4, DPPA4, DPYSL3, DPYSL5, DRAM2, DRAXIN, DSC2, DSG2, DSP, DTNB, DUSP5, DUSP6, DVL1, DYNC1I1, DZIP1, DZIP1L, E2F7, EEF2K, EEIG2, EFCAB8, EFR3B, EI24, ELAVL4, ELFN1, ELOVL6, EML5, EMP1, EN2, ENDOD1, ENPEP, ENPP2, ENPP3, ENTPD4, EOGT, EOMES, EPB41L1, EPHX3, EPPK1, EPS8L1, ERAS, EREG, ESRRB, ESRRG, ESYT2, ETFDH, ETS2, EZR, FAAH, FAAP20, FABP3, FADS3, FAM131C, FAM151A, FAM171A2, FAM221A, FANCF, FASTKD1, FBN2, FBXL5, FBXO5, FCER1G, FDXR, FER1L5, FERMT2, FEZ1, FGB, FGFRL1, FHIP1A, FHIP2A, FHIT, FNBP1, FOXN2, FSIP2, FUOM, FYB1, FZD4, GABBR1, GABPA, GABPB2, GALNT10, GAPDHS, GARNL3, GBA1, GCSH, GDA, GDE1, GDF3, GDPD3, GFRA2, GK, GLB1, GLDC, GLDN, GLI1, GLI2, GLIS2, GLT1D1, GLUD1, GMPR, GNA11, GNA15, GNPDA1, GPAT3, GPC4, GPR137B, GPR137C, GPR37, GPRASP2, GPRASP3, GRAP, GRHL1, GRHL3, GRIN1, GRK5, GRP, GRTP1, GTF2A1L, GULP1, GYG1, H2BC5, HACD2, HACD3, HAVCR1, HCFC2, HEBP1, HECTD2, HENMT1, HERC4, HINT3, HIP1, HLF, HMGN5, HMOX1, HSD11B2, HSD17B14, HSD17B4, IDH3A, IFT43, IGF2R, IGSF9B, IL17B, IL1B, IL24, IL25, INPP5D, INSIG1, INTS6L, IP6K3, ISCA2, ISOC1, ITGA10, ITIH5, ITPK1, ITPKA, ITPRIP, ITSN1, IVNS1ABP, JAM3, JCAD, JPH2, JUN, KAT2B, KBTBD3, KCNAB2, KCNC4, KCNJ11, KCNJ14, KCNJ2, KCNK5, KCNQ1, KCNQ4, KDM4C, KIF1A, KITLG, KLF15, KLRG2, KRT18, KYAT1, LAD1, LAMB2, LAMB3, LARP1B, LARP7, LAS1L, LDB2, LGALS4, LGR5, LHX1, LIMS2, LIPE, LIPG, LIX1L, LMNB1, LPL, LRIG1, LRRC20, LRRC3, LYAR, LYRM1, LZTS1, LZTS3, MAGI3, MAOA, MAP1B, MAP2K3, MAP3K21, MAP4K4, MAPK11, MAPK9, MCOLN1, MCOLN2, MCRIP2, MDFI, MDK, ME2, MED23, METRNL, METTL22, MFSD1, MGAM, MGLL, MICAL1, MID2, MINDY3, MIOX, MKNK1, MKNK2, MLLT3, MNMIP1, MORC4, MORN5, MPND, MRI1, MROH7, MSC, MSH5, MSI1, MSN, MST1R, MTHFD1L, MTHFD2, MTM1, MTMR11, MTMR7, MTMR9, MXD3, MYBPC2, MYLK, MYO18B, MYO1C, MYO1G, MYO5A, MYRIP, NAAA, NACC2, NAGK, NALF2, NAMPT, NANOS1, NAP1L1, NCMAP, NCOA7, NEDD4, NEK6, NEK8, NELL2, NEU1, NGEF, NHERF1, NIPSNAP2, NKD2, NLRP7, NODAL, NOTCH1, NPC1, NPC2, NPL, NR1H2, NR3C2, NRARP, NRDC, NSMAF, NT5C3A, NTRK1, OAF, OCRL, ODAD3, OLFML1, ORC6, OSBPL11, OSGIN1, OTX2, OXCT1, P2RX1, P2RX4, P2RX5, P2RY2, P3H2, PABIR2, PAFAH2, PAG1, PALD1, PANK1, PAOX, PARP2, PBX4, PCBP3, PCYOX1, PDE11A, PDGFC, PDK1, PDK3, PDLIM1, PDPN, PDZD2, PDZRN4, PEX11G, PFKFB3, PGPEP1, PHACTR1, PHLDA3, PHOSPHO1, PHTF2, PIM2, PIP4K2B, PITPNA, PIWIL2, PKD2, PKDCC, PKP1, PKP2, PKP3, PLAAT3, PLAC9, PLCD3, PLCD4, PLCL2, PLEKHD1, PLEKHF2, PLEKHM1, PLGRKT, PLIN2, PLPP3, PLPPR3, PNLDC1, PODN, POLR3G, POU5F1, PPARGC1A, PPAT, PPEF2, PPFIBP1, PPM1E, PPM1K, PPM1L, PPP1R21, PPP1R27, PPP2R2C, PPP2R5A, PRAP1, PRDM14, PRDM4, PRDX3, PRELID1, PRELID3B, PRKAG2, PRKCA, PRKCB, PRKCH, PRKX, PRODH2, PRR9, PRRG2, PRRG3, PRTG, PRUNE2, PSAP, PSORS1C2, PSTPIP2, PTK7, PTPN14, PTPN3, PTPRE, PTPRS, PYGM, QDPR, RAB11FIP4, RAB11FIP5, RAB24, RAB25, RAB26, RAB27A, RAB37, RAB38, RAB3IL1, RABGGTA, RALB, RALGDS, RAP2B, RARG, RASA2, RASGRF1, RASGRP1, RASL11A, RASSF5, RBM41, RBP2, RDH16, RDX, RENBP, REV1, RFFL, RGCC, RGL1, RGN, RHBDL3, RHNO1, RHOBTB2, RIN3, RIT1, RMC1, RMDN2, RNASE12, RPIA, RPS6KA1, RRAGC, RRAGD, RSPH6A, RSPO3, RTN2, RTN4R, RTTN, RUFY3, RUSC2, S1PR5, SACK1C, SACK1F, SAPCD2, SBSN, SC5D, SCARA5, SCN11A, SCN3B, SCNN1A, SCP2, SCUBE2, SDR9C7, SECTM1, SERAC1, SFN, SFRP1, SFXN1, SGCG, SH3PXD2A, SH3TC1, SHISA3, SHLD2, SHTN1, SIAH1, SIM1, SLC10A4, SLC12A6, SLC16A5, SLC17A7, SLC24A4, SLC25A28, SLC25A30, SLC25A32, SLC25A33, SLC25A35, SLC25A37, SLC25A42, SLC25A43, SLC25A51, SLC27A5, SLC28A3, SLC2A12, SLC2A13, SLC2A5, SLC2A8, SLC30A2, SLC31A1, SLC31A2, SLC34A2, SLC35E4, SLC37A2, SLC38A7, SLC39A2, SLC40A1, SLC46A2, SLC46A3, SLC49A3, SLC49A4, SLC4A5, SLC6A12, SLC7A3, SLC8A1, SLC8B1, SLIT2, SMIM3, SMPD3, SMYD2, SNX10, SNX13, SNX18, SNX2, SNX22, SNX3, SNX30, SOCS6, SOD2, SOHLH1, SORBS1, SORCS2, SOX11, SOX15, SOX2, SPAG1, SPAM1, SPATA1, SPRY1, SPRY2, SPRY4, SPTLC3, SREBF1, SRGAP1, STAP2, STAR, STEAP4, STK10, STK31, STS, STX17, STX7, STXBP5L, SVIP, SYCP3, SYNE1, SYNGR1, SYNPO2, SYT7, SYTL3, TACC2, TAF1B, TBC1D17, TBC1D8, TBC1D9, TBXT, TCEAL9, TCF21, TDRD5, TEAD2, TEAD4, TECR, TENT5B, TESK2, TET2, TEX13C, TEX35, TFEB, TGFB3, TGM1, THAP8, THEM6, THSD1, TIGAR, TIPE3, TLCD1, TLN2, TLR1, TLR6, TMEM158, TMEM168, TMEM170B, TMEM177, TMEM210, TMEM220, TMEM255A, TMEM268, TMEM60, TMEM63A, TMEM79, TMEM86A, TMEM92, TMIGD2, TMPPE, TMT1A, TNFAIP3, TNFRSF11A, TNFRSF19, TNNI3, TOLLIP, TP53INP2, TPMT, TPPP3, TPRN, TRIM29, TRIM31, TRIM50, TRIML2, TRPM2, TRUB1, TSPAN18, TSPAN9, TSTD2, TTC39B, TTN, TTPAL, TXNRD3, UAP1L1, UBASH3B, UBE2E2, UNC13A, UPP1, USP1, USP13, USP44, UVRAG, VGLL3, VRTN, VSIG10L, VWA5A, WASHC4, WDR76, WDR81, WFDC1, WNK3, WNT3A, WSB1, XPNPEP2, YBX2, YIPF4, ZBTB33, ZCCHC14, ZDHHC1, ZDHHC18, ZDHHC23, ZDHHC3, ZFP57, ZFYVE21, ZIC3, ZNF471, ZNF641, ZNF703, ZSCAN10, ZSCAN4
Column: 12864_2019_6044_MOESM4_ESM.xlsx-Foglio1-Unnamed_2
Caption: (from Day 10 to Day 12 in pigs, and from Day 12 to Day 1**4**)  Table S4. Comparison of DEGs in the elongating embryos between pigs and sheeps. (XLSX 133 kb)

Genes (777): AAK1, ABHD10, ABHD14B, ABHD3, ABI1, ABLIM1, ACAP2, ACAT1, ACMSD, ACP3, ACP6, ACVR2B, ADAM9, ADGRF5, ADGRG6, ADH5, ADSS2, AEBP2, AFF4, AGGF1, AGMO, AICDA, AIMP1, AK5, AKAP11, AKAP12, AKAP9, AKT3, ALDH1A1, ALDH5A1, ALMS1, ALS2, AMMECR1L, AMOTL2, ANAPC5, ANKRD12, ANKRD17, ANLN, ANO6, ANTXR2, AP2B1, APC, APEX2, APPBP2, APPL2, AQR, ARHGAP12, ARHGAP35, ARHGAP5, ARHGEF12, ARID2, ARID4A, ARID4B, ARID5B, ARIH1, ASB7, ASF1A, ASGR2, ASH1L, ASNS, ASXL2, ASZ1, ATF2, ATF7IP, ATF7IP2, ATM, ATP13A4, ATP2C1, ATP6V0A2, ATP8B1, ATRX, ATXN2, ATXN2L, BAG5, BAZ1A, BAZ2A, BAZ2B, BBX, BCAS3, BCL2L15, BCLAF1, BDP1, BEND5, BEX5, BIRC6, BMPR2, BOD1L1, BPTF, BRD10, BRD7, BRIX1, BTBD7, C18orf21, C1orf21, C6orf132, CA1, CACUL1, CAPNS1, CARD6, CARF, CASP8, CAV1, CCDC125, CCDC158, CCDC186, CCDC6, CCDC91, CCNDBP1, CCNG1, CCNI, CCNT1, CCP110, CD2AP, CDC27, CDC42, CDC73, CDCP1, CDK12, CDK19, CDK4, CENPC, CENPE, CENPF, CEP295, CERT1, CFTR, CHD1, CHD2, CHEK2, CHM, CHP1, CIB1, CLASP2, CLDND1, CLK1, CLK2, CLK4, CLOCK, CNOT1, CNOT4, COBLL1, COCH, COPS7A, CP, CPEB4, CPNE3, CPNE8, CREBBP, CRIM1, CRY1, CRYZ, CSE1L, CSNK2A2, CST6, CST7, CTSS, CTSV, CTTNBP2NL, CXCL14, CYB5A, CYLD, CYP26B1, CYP27A1, CYP51A1, DCAF5, DCP1A, DDAH2, DDHD1, DDX17, DDX24, DDX6, DEK, DENND10, DENND5B, DGAT2, DICER1, DIP2C, DIS3, DLG1, DLGAP5, DMTF1, DMXL1, DNA2, DNAJA1, DNAJC2, DNAJC7, DNASE1L3, DNTTIP2, DOCK9, DPY19L4, DTL, DTX3L, DYRK1A, DYSF, EBP, ECE1, ECT2, EED, EFEMP1, EFR3A, EIF2S2, EIF3A, EIF5B, EMC4, EMX2, ENAH, ENPP4, ENPP5, ENTPD1, EP300, EPC2, EPS8, ERBIN, ERCC6L2, ESF1, ESR1, ESR2, ETAA1, ETFBKMT, ETHE1, EVI5, EXOC1, EXOSC9, EXPH5, FABP3, FABP7, FAM149A, FAM91A1, FASN, FDFT1, FIP1L1, FKBP5, FKBP9, FMR1, FNBP4, FOXJ3, FRA10AC1, FRK, FRYL, FSD1L, FTO, FUT8, FXR1, FYN, G3BP2, GAB1, GABARAP, GALNT7, GAPVD1, GATAD2B, GBE1, GCA, GCC2, GDPD2, GEMIN5, GLA, GOLGA4, GOLGB1, GPBP1, GPCPD1, GPD1L, GRB14, GRM7, GSK3B, GSTM3, GTF2A1, GTF2I, GUCY1B1, H1-0, H2AC15, H2AC16, H2AZ1, H2BC26, H3-3A, HACL1, HECTD1, HECW1, HECW2, HELLS, HELZ, HIF1A, HIKESHI, HIPK1, HIPK2, HIPK3, HIVEP2, HLTF, HMGCS1, HMGXB4, HMMR, HOOK3, HP1BP3, HPSE, HSD17B7, HTRA1, HUWE1, ICE2, IDH1, IDI1, IFI6, IFIH1, IFIT1, IFIT3, IFIT5, IGF2, IGFBP1, IGFBP3, IL6ST, INA, INO80D, INSIG2, INTS13, INTS2, IP6K2, IRAK4, ITGAV, ITGB8, ITPR3, IWS1, JAK1, JAM2, JMJD1C, JMY, KAT6B, KCTD1, KDM3B, KDM5A, KDM6A, KDM7A, KHDC4, KIF13A, KIF13B, KIF20B, KIF2A, KIF5B, KLF3, KLHL15, KLHL28, KLHL5, KMT2E, KNL1, KRIT1, KTN1, LAPTM4A, LARP4, LATS1, LCAT, LCOR, LDLR, LEO1, LETMD1, LGALS3, LGR4, LPIN1, LPP, LRBA, LRCH3, LRIF1, LRP6, LRRCC1, LTV1, LUC7L3, LUZP1, MACF1, MAGED2, MAML2, MAN1A2, MAP2, MAP3K2, MAP4K3, MARVELD2, MAT2A, MBNL1, MCOLN3, MECOM, MED1, MED13, MEF2A, MEP1B, METAP1, MFAP3, MFN1, MGA, MGP, MGST3, MICU2, MIER1, MINDY3, MITD1, MITF, MKI67, MKLN1, MLLT10, MME, MOB1A, MOSPD3, MOXD1, MPHOSPH10, MPHOSPH8, MPZL2, MRPL39, MS4A8, MSANTD2, MSH2, MSH6, MSL2, MSLN, MT-CO1, MT-ND2, MT-ND4, MT-ND5, MT-ND6, MTF1, MTF2, MTMR3, MTRF1L, MUC16, MX2, MYC, MYCBP2, MYEF2, MYL12B, MYO5C, MYOF, NAALADL2, NAPEPLD, NBEAL1, NBN, NCOA2, NCOA3, NCOA6, NDC80, NEK5, NELFCD, NEMF, NFAT5, NFATC3, NFIB, NFIC, NFKBIA, NGDN, NHLRC3, NIFK, NIPBL, NKTR, NOC3L, NOL8, NOP58, NOS1, NOSTRIN, NPAT, NR4A1, NRAS, NRBP1, NRCAM, NT5E, NUDT4, NUP88, OAS1, OAS2, OGA, OPTN, PABPC1, PARP14, PARP8, PARP9, PAX2, PAXBP1, PBRM1, PBX1, PCF11, PCGF2, PCM1, PDCD10, PDE3A, PDE5A, PDK2, PDS5A, PDS5B, PGBD1, PHACTR4, PHC3, PHF3, PHF6, PHGDH, PHIP, PHLPP2, PICALM, PIGK, PIK3C2A, PIK3R1, PIK3R3, PKHD1, PLA2G10, PLCB1, PLCB4, PLCH1, PNISR, PNN, PNRC1, POGZ, POLK, POU2F1, PPIG, PPIP5K2, PPM1A, PPM1H, PPP1R10, PPP1R12A, PPP1R2, PPP3CA, PPP3CC, PPWD1, PRDM2, PRIM1, PRKAA1, PRMT2IP, PRODH, PRPF38B, PRPF39, PRPF4, PRR13, PRRC2C, PSMB10, PSMB9, PSMD12, PSPH, PTBP3, PTGR1, PTPN13, PTPN22, PTPRJ, PTPRM, PUM1, PUM2, PURA, PYGL, R3HDM1, R3HDM2, RAB10, RAB27B, RAD21, RAD50, RANBP9, RAP1A, RAPH1, RASGRP3, RBAK, RBBP6, RBM25, RBM26, RBM27, RBM34, RC3H1, RDH10, REEP3, REL, RESF1, RETREG1, REV3L, RGS2, RHOBTB3, RICTOR, RIF1, RIOK3, RIPK3, RLF, RNF111, RNF125, RNF213, RNGTT, ROCK1, ROCK2, RPL10, RPL26, RPRD2, RSBN1, RSF1, RSPH9, RSRC2, RTCA, S100G, S100PBP, SAMD9, SAMHD1, SAMTOR, SAT1, SBNO1, SCAF11, SCAF4, SCAF8, SCD5, SCYL2, SEC24B, SENP6, SERINC3, SERINC5, SERPINB8, SERPINE2, SESN3, SESTD1, SETD2, SETD5, SETX, SF3B1, SGO2, SH3D19, SHOC2, SIK3, SIN3A, SINHCAF, SLAIN2, SLC13A2, SLC17A5, SLC1A1, SLC25A40, SLC26A7, SLC38A1, SLC44A2, SLC4A11, SLC52A3, SLC5A1, SLC9A6, SLC9B2, SLCO1A2, SLCO2B1, SLF2, SLK, SLMAP, SLTM, SMARCA2, SMC1A, SMC2, SMC3, SMC5, SMC6, SMCHD1, SMG1, SMG7, SMNDC1, SNRNP27, SNRNP48, SNU13, SNX24, SNX9, SOCS4, SOS1, SOS2, SPAG9, SPATA9, SPDYC, SPEN, SPICE1, SPIN1, SPMIP11, SQLE, SRCAP, SREK1, SRRM1, SRRM2, STAM2, STAT1, STAT6, STK38L, STRADB, STXBP1, SUCO, SUN1, SUPT20H, SUZ12, SYDE2, TAB2, TAB3, TAF1D, TAF2, TASOR, TAX1BP1, TBK1, TC2N, TCF12, TCTN2, TDRD7, TENT4B, TET1, TGIF1, TLE1, TMEM100, TMEM131, TMEM50A, TMEM59, TMF1, TNFRSF21, TNKS, TNPO1, TOP2A, TOP2B, TOPORS, TP53INP1, TPP1, TPR, TPT1, TRAF3IP2, TRAPPC8, TRIM24, TRIM33, TRIM38, TRIP11, TTLL7, TUBE1, TUT7, TXLNG, TXNIP, U2SURP, UACA, UBA6, UBAP2, UBAP2L, UBN2, UBP1, UBR5, UHMK1, UNC50, USF3, USP31, USP34, USP48, USP53, USP8, USP9X, UTP11, UTP3, UTP4, UTRN, VDR, VEZF1, VIM, VPS13A, VPS13C, VPS29, WAC, WAPL, WASHC5, WBP4, WDR41, WNK1, XAF1, XPO6, XRN1, YAE1, YLPM1, YTHDF3, ZBED5, ZBED6, ZBTB10, ZBTB11, ZC3H11A, ZFC3H1, ZFP42, ZFPM2, ZFY, ZKSCAN1, ZMYM1, ZMYM2, ZMYND11, ZNF106, ZNF148, ZNF180, ZNF24, ZNF280D, ZNF292, ZNF518B, ZNF608, ZNF638, ZNF711, ZNF830, ZNHIT6, ZZZ3
Column: 12864_2019_6044_MOESM4_ESM.xlsx-Foglio1-Unnamed_3
Caption: (from Day 10 to Day 12 in pigs, and from Day 12 to Day 1**4**)  Table S4. Comparison of DEGs in the elongating embryos between pigs and sheeps. (XLSX 133 kb)

Genes (133): ABCC1, ACSS3, ADAM28, ADD3, ALPL, ANPEP, ANXA1, APLP2, ARHGAP26, ARHGDIB, ARHGEF28, ATOSA, ATP13A3, ATP6V0D2, BACE2, BCAT1, CADM1, CASP3, CCSER2, CD109, CD58, CD59, CDH17, CDH2, CDKL5, CDO1, CEP89, CROT, CYBRD1, CYP39A1, DAZAP2, DDAH1, DIAPH2, DLX6, DNAI7, EHF, EIF2AK2, EIF4G3, ELK4, ELOVL2, EMB, FAM114A1, FAM117B, FAM13A, FAT1, FHL3, FLRT3, FMO4, FMO5, FNDC3A, FOXO1, FOXO3, FRS2, FRY, GLIS3, GNAS, GOLM1, GPRC5B, HAPLN1, HEATR5A, HNF1B, HSD11B1, IGFBP7, IRF2, IRF9, KDELR3, KLHL24, KMT2A, KSR2, LAMC1, LRRC8D, MANSC1, MAP7, MBNL3, MID1, MMP7, MUC1, MX1, NFIL3, NPNT, OCIAD2, OTULINL, PDCD4, PDGFRA, PDZK1IP1, PGAP6, PHF21A, PHLDB2, PLA2G4A, PLEKHA1, PLK2, PLS3, PPP2R3A, PRKD3, PSME1, PTPN12, QPCT, QSER1, RAP2C, RASEF, RAVER2, RBMS2, REEP6, RFX7, RIGI, SALL1, SASH1, SLC26A4, SLC7A9, SOD3, SORBS2, SOX5, STAT3, STYK1, SULF2, SYNE2, TACC1, TAPBP, TIMP2, TM7SF2, TMEM106B, TMTC1, TRIM2, TST, TUT4, WDR19, WEE1, WFDC2, WNT5A, YBX3, ZC3HAV1, ZFHX3, ZNF644
Column: 12864_2019_6044_MOESM4_ESM.xlsx-Foglio1-Unnamed_4
Caption: (from Day 10 to Day 12 in pigs, and from Day 12 to Day 1**4**)  Table S4. Comparison of DEGs in the elongating embryos between pigs and sheeps. (XLSX 133 kb)

Genes (120): ABHD2, ADAMTS9, AHSG, ALDH18A1, ANO10, APOA1, B3GAT3, B3GNT7, B4GALT1, B4GALT7, BAD, BCAM, BSPRY, C1R, CAPG, CARHSP1, CDC42EP5, CHPF, CHRNE, CITED2, CKAP4, CLDN6, CNN2, CNPY3, CORO1B, CRELD2, CTSL, DOCK3, EFHD2, EFNB2, EGFL8, EMILIN2, FGF2, FHL2, FLNC, FMNL2, FOXA1, FSCN1, GALM, GATA3, GCHFR, GCNT3, GFPT1, GLRX, GMDS, GNA14, GNG4, GOLM2, HAND1, HERPUD1, HES1, HKDC1, HSPA5, HYOU1, ID3, IMPDH1, IRX3, KCNK1, LHFPL2, LHPP, LMNA, LMO4, MAGED1, MANF, NDRG1, NOS2, NT5DC2, OAT, OSBPL2, PAQR8, PARM1, PDIA6, PI4KB, PKM, PLBD1, PLOD3, POU2AF3, PRSS23, PRSS8, PRXL2A, PTGS2, PTHLH, PTMA, QSOX1, RAP1B, RASSF3, REEP1, RHOU, RNF11, ROM1, RRBP1, S100A10, SCIN, SERPINH1, SFXN2, SGMS1, SGMS2, SLC16A1, SLC22A23, SLC35B2, SLC35F2, SLC37A1, SLC48A1, SLC66A2, SLCO2A1, SPRYD3, STARD5, TAGLN, TCEAL8, TFAP2A, TLN1, TMUB1, TPD52, TSPAN1, TUSC3, UAP1, UBXN11, WBP1L, WNT6, ZNF385A
Column: 12864_2019_6044_MOESM4_ESM.xlsx-Foglio1-Unnamed_5
Caption: (from Day 10 to Day 12 in pigs, and from Day 12 to Day 1**4**)  Table S4. Comparison of DEGs in the elongating embryos between pigs and sheeps. (XLSX 133 kb)

Genes (88): ACSL4, ADAM19, AGPAT5, ALOX12, ARHGAP18, ARL6IP5, BTG1, CA8, CAST, CERS6, CLIP1, CRIPTO, DCBLD2, DDI2, DMXL2, DNAJC13, DPPA2, DSC1, DSG3, EEA1, EPS15, FCHO2, FILIP1L, FLRT2, FNIP2, FOXRED2, FUCA1, FUCA2, FXYD4, GALNT11, GIPC2, GM2A, GNAQ, GNPTAB, GRAMD1C, HOMER2, IBTK, ITPRID2, KIT, KLF5, LIMA1, LRP2, MARK1, MOSPD1, MTUS1, MYO6, MYO9A, NANOG, NCOA1, NFE2L3, NIBAN1, NIN, NT5DC1, NUPR1, OSBPL8, PEBP4, PGM2, PLEKHA5, PLP2, PLS1, POF1B, PPP1R9A, PSIP1, PXK, RABEP1, RABGAP1L, RASAL2, RBPMS2, RIMKLB, SACK1B, SATB1, SCPEP1, SERPINB5, SETDB2, SKIL, SLC16A11, SLC66A3, SLCO4C1, SMPDL3A, SNX6, SRI, TFPI, TMEM254, TMOD3, TOB1, TSPAN12, TXNDC16, UGCG
Column: 12864_2019_6044_MOESM4_ESM.xlsx-Foglio1-Unnamed_6
Caption: (from Day 10 to Day 12 in pigs, and from Day 12 to Day 1**4**)  Table S4. Comparison of DEGs in the elongating embryos between pigs and sheeps. (XLSX 133 kb)

Genes (77): AASDHPPT, ABCD3, ABCG2, ACSL6, ACTN1, ADIPOR1, AGPAT2, AGPAT3, ANXA6, ATP6V1G1, BEST2, BLVRB, CALML5, CAT, CCND3, CD81, CD9, CDIPT, CDS1, CDX2, CERS3, CLN6, CLN8, CNDP2, DBI, DGKZ, EHD1, FDX1, FITM2, GLRX5, GNG12, GPRC5C, HSD17B1, IMPA1, INPP4A, INPP5A, KRT8, LAP3, LIMK2, LIN28A, LMO1, LPAR3, LPCAT1, LPCAT3, LPCAT4, MAPK14, MBP, MOGAT1, MTMR2, NETO2, OPHN1, PERP, PEX11A, POLR3E, POR, PRDX1, PRDX5, PRKCD, PTGES, RAB3B, RAB3C, RHOB, SCD, SEC14L1, SERPINB1, SLC10A1, SUCLA2, TMEM109, TMEM135, TMEM150A, TMEM150B, TMPO, TRPA1, TXNRD1, UNC93A, VGLL1, ZYG11A
Column: 12864_2019_6044_MOESM4_ESM.xlsx-Foglio1-Unnamed_7
Caption: (from Day 10 to Day 12 in pigs, and from Day 12 to Day 1**4**)  Table S4. Comparison of DEGs in the elongating embryos between pigs and sheeps. (XLSX 133 kb)

Paper: PMC6714402 (part 4 of 4)
